Paper: PMC9674728
Gene lists read by software from the paper's tables and supplementary files (Rummagene). Names were converted to human gene symbols, whatever the organism studied; row order is not kept.

Column: 10534_2022_Article_449.nxml--Gene
Caption: Total RNA was extracted from approximately **1**  Primer sequences used in the qRT-PCR analysisDMT1FPN1HepcidinACTA2RUNX2BMP2Msx-2RANKLOPNIL-24GAPDH
Genes (7): GAPDH, BMP2, SPP1, TNFSF11, RUNX2, SLC40A1, ACTA2
